Source: Rummagene, which extracts columns of genes from supplementary tables. Genes are given as human symbols even where the study used another organism, and not in the table's order.

Genes (5): GLUL ACSL4 MBL2 SCD RELN
Column: v1.xml-Table_3-Gene_name

Paper: PMC12268992
